Paper: PMC12075871
Source: Rummagene, which extracts columns of genes from supplementary tables. Genes are given as human symbols even where the study used another organism, and not in the table's order.

Column: 41598_2025_98088_MOESM7_ESM.docx-0-Supplementary_Table_2_Base_excision_repair_and_oxidative_stress_genes_used_in_this_study_1
Genes (20): APEX1, HMGB1, LIG3, CCNO, APLF, PARP3, MBD4, MPG, MUTYH, APTX, FEN1, PARP1, NEIL3, NEIL2, PARP4, LIG1, OGG1, NEIL1, NTHL1, PARP2

Column: 41598_2025_98088_MOESM7_ESM.docx-0-Supplementary_Table_2_Base_excision_repair_and_oxidative_stress_genes_used_in_this_study_3
Genes (17): POLD1, POLE2, PNKP, XRCC1, POLE4, POLL, UNG, TDG, POLE3, SMUG1, POLE, POLD4, TDP1, POLB, POLD3, PCNA, POLD2

Column: 41598_2025_98088_MOESM7_ESM.docx-0-Supplementary_Table_2_Base_excision_repair_and_oxidative_stress_genes_used_in_this_study_5
Genes (20): FOS, CAT, GPX3, MGST1, NFE2L2, CYP1A1, NFIX, NQO1, GSR, MAPK10, GCLC, CYBA, NFKB1, JUNB, MAPK14, MT1X, GPX1, GSTT2, MAOA, HMOX1

Column: 41598_2025_98088_MOESM7_ESM.docx-0-Supplementary_Table_2_Base_excision_repair_and_oxidative_stress_genes_used_in_this_study_7
Genes (10): TXN2, NOX4, TXNRD1, SOD2, SP1, TXNRD2, SOD1, UGT1A6, SOD3, XDH

Column: 41598_2025_98088_MOESM8_ESM.xlsx-Sheet1-Unnamed_1
Genes (67): LIG1, GSTT2, TXNRD1, POLE2, POLE, JUNB, OGG1, CYBA, POLE3, PARP2, XRCC1, UGT1A6, MBD4, GPX1, PARP1, POLD4, SOD2, NEIL3, PCNA, NEIL2, APLF, NFE2L2, NQO1, NOX4, MAOA, MGST1, NFIX, POLD1, MPG, PARP3, PARP4, SMUG1, CCNO, POLD2, HMOX1, LIG3, CAT, NTHL1, POLD3, NEIL1, CYP1A1, XDH, GPX3, SOD3, APEX1, TXN2, TXNRD2, TDG, GCLC, POLE4, POLB, APTX, PNKP, TDP1, GSR, MAPK10, MT1X, SOD1, FOS, HMGB1, MUTYH, FEN1, UNG, POLL, NFKB1, MAPK14, SP1

Column: 41598_2025_98088_MOESM9_ESM.docx-0-Supplementary_Table_4_Frequently_mutated_tumor-related_genes_in_each_subtype
Genes (25): TP53, PTPRC, RB1, KRAS, SETBP1, ATRX, MGA, EPHA3, KMT2D, EGFR, BRAF, STK11, TLR4, RBM10, POLQ, FAT1, SMARCA4, ATM, NF1, KMT2C, HGF, KEAP1, SETD2, MACF1, BRCA2

Column: 41598_2025_98088_MOESM11_ESM.docx-0-Supplementary_Table_6_Template_gene_sets_for_each_molecular_subtype_1
Genes (30): COL11A1, PAEP, SYT12, MCM10, B3GNT4, KIF15, MMP13, RAD54L, MMP12, TFPI2, TNNT1, EREG, TOP2A, MYBL2, BRIP1, PRR11, DEPDC1, IBSP, CENPI, MELK, CCL7, GREM1, UBE2C, SEMA3A, KIF4A, TTK, CLSPN, TNC, PCP4, HMGA2

Column: 41598_2025_98088_MOESM11_ESM.docx-0-Supplementary_Table_6_Template_gene_sets_for_each_molecular_subtype_2
Genes (51): MYOC, CD1E, HLF, TCF21, ATP1A2, DOK4, ADH1A, MAPK10, TNS1, FHL1, FCER1A, CD207, ADAMTS8, CD1C, ERBB4, FAT4, LRP2BP, MFAP4, ADH1B, ELN, C7, NFIX, TLR2, CBX7, ADGRF5, FXYD1, SCTR, RASGRF1, FCGBP, GNG7, TMPRSS2, LRRC36, CACNB1, HSD17B6, TNXB, DPYSL2, PTPN13, CTSH, CYP4B1, C2, F11, PIGR, ABCA8, RAI2, ADAMTSL2, PRG4, RHEX, A2M, GFRA1, MGP, DLEC1

Column: 41598_2025_98088_MOESM11_ESM.docx-0-Supplementary_Table_6_Template_gene_sets_for_each_molecular_subtype_3
Genes (50): LRP8, TXNRD1, AKR1C3, MAP2, PGD, OIP5, POPDC3, CYP4F3, ABCB6, EXO1, CBR3, CES1, GPX2, GSR, G6PD, CPLX2, AKR1C2, ABCC2, KIAA0319, SLC7A11, CYP4F11, BCAN, C3, HTATIP2, PIR, PFN2, PBK, CARD14, TXN, CBX2, CABYR, NEIL3, NMB, HGD, GCLC, PRDX1, TRIM16, AKR1B10, TSPAN7, KYNU, ALDH3A1, GCLM, UCHL1, TALDO1, OSGIN1, CBR1, ME1, NQO1, UGDH, AKR1C1
